Paper: PMC7268618
Gene lists read by software from the paper's tables and supplementary files (Rummagene). Names were converted to human gene symbols, whatever the organism studied; row order is not kept.

Column: 13024_2020_Article_373.nxml--Gene
Caption: ALS, TDP-43 proteinopathy now also constitutes 45% of all FTLD molecular pathologies [36] (Table **2**)  ALS-FTD genotype/phenotype correlations for genes and presence of TDP-43 inclusionsSETXATXN2SOD1VABPALS2ANGSQSTM1C21ORF2MATR3EWSR1TAF15HNRPA1HNRNPA2B1OPTNTUBA4ATARDBPC9ORF72DCTN1TBK1CHCHD10CCNFFUSUBQLN2SIGMAR1TIA1CHMP2BVCPGRNMAPTTMEM106B
Genes (28): ALS2, ANG, ATXN2, CCNF, CHCHD10, CHMP2B, DCTN1, EWSR1, FUS, GRN, HNRNPA1, HNRNPA2B1, KCNIP1, MAPT, MATR3, OPTN, SETX, SIGMAR1, SOD1, SQSTM1, TAF15, TARDBP, TBK1, TIA1, TMEM106B, TUBA4A, UBQLN2, VCP
